Gene lists read by software from the paper's tables and supplementary files (Rummagene). Names were converted to human gene symbols, whatever the organism studied; row order is not kept.

Genes (10): IL6, CX3CR1, CCL3, CXCL8, GAPDH, CX3CL1, ADAM17, MMP2, PTHLH, MMP8
Column: ijo-57-01-0249.nxml--Gene
Caption: from Sangon Biotech, Co., Ltd. and the sequences of the primers are presented in **Table I**  Primers used for RT-qPCRCX3CR1CX3CL1ADAM17GAPDHIL6CXCL8CCL3MMP2MMP8PTHLH

Paper: PMC7252465
